Paper: PMC7537422
Source: Rummagene, which extracts columns of genes from supplementary tables. Genes are given as human symbols even where the study used another organism, and not in the table's order.

Column: CTM2-10-e192-s001.docx-6-Marker
Caption: Supporting information  Click here for additional data file
Genes (5): CD14, CX3CR1, ITGAM, ITGAX, NCAM1

Column: CTM2-10-e192-s001.docx-7-Marker
Caption: Supporting information  Click here for additional data file
Genes (7): CD19, CD4, CD8A, ITGAM, ITGAX, NCAM1, PTPRC

Column: CTM2-10-e192-s001.docx-9-Marker
Caption: Supporting information  Click here for additional data file
Genes (5): CCR7, CD209, CD86, FCGR1A, MRC1
